Paper: PMC12820293
Source: Rummagene, which extracts columns of genes from supplementary tables. Genes are given as human symbols even where the study used another organism, and not in the table's order.

Column: 41421_2025_Article_853.nxml-Table_2-Gene
Genes (8): FGF23, OSTM1, CYP27B1, PLEKHM1, CA2, VDR, CLCN7, SNX10
